Source: Rummagene, which extracts columns of genes from supplementary tables. Genes are given as human symbols even where the study used another organism, and not in the table's order.

Genes (16): PSMD1, RPS5, RPS15, RPS24, RPS17, RPS19, RPS21, RPS23, RPS13, RPS27, RPS25, RPS26, RPS16, RPS20, RPS18, RPS28
Column: Supplementary_material-Suppl.1-s1.docx-5-

Paper: PMC11249799
